Paper: PMC6591892
Source: Rummagene, which extracts columns of genes from supplementary tables. Genes are given as human symbols even where the study used another organism, and not in the table's order.

Column: 12958_2019_489_MOESM4_ESM.xlsx-GnsvsCtrl_DEG_up-Table_S3_Details_of_genes_up-regulated_in_the_Gns_group_compared_with_the_Control_group
Caption: in each group are presented in Additional file 3: Table S2 and Additional file **4**  Table S3. Details of genes up-regulated in the Gns group compared with the Control group. (XLSX 86 kb)
Genes (547): ABCC9 ABI3 ACP5 ACVRL1 ADA ADAM28 ADAMDEC1 ADAMTS1 ADAP2 ADCY4 ADCY7 ADGRD1 ADGRE1 ADGRE3 ADGRG6 ADORA3 ADRB2 ADTRP AHNAK AIF1 ALOX5AP ANKRD44 ANXA1 AOAH APBB1IP APOBR AQP9 ARC ARHGAP25 ARHGAP27 ARHGAP30 ARHGAP9 ARHGDIB ARL11 ARL4C ARRB2 ASB2 ASCL2 ASGR2 ATF3 ATP10A B3GNT8 BATF BATF3 BCL11B BCL2A1 BHLHE41 BLNK BTK C13orf46 C19orf38 C1orf162 C1orf87 C3AR1 C5AR1 CABP4 CACNA1H CAMP CAPG CARD9 CASP1 CASP5 CATSPER1 CBFA2T3 CCDC88B CCL2 CCL20 CCL22 CCL28 CCL3 CCL3L3 CCL4 CCL4L2 CCL7 CCL8 CCN1 CCN2 CCR1 CCR2 CCR5 CCR6 CCRL2 CD14 CD163 CD180 CD1A CD1B CD1C CD1D CD1E CD200R1 CD207 CD24 CD244 CD300A CD300C CD300E CD300LB CD300LF CD33 CD37 CD4 CD40 CD44 CD48 CD52 CD53 CD72 CD84 CD86 CD93 CDA CDH13 CEACAM4 CEBPA CELF2 CERKL CFD CFP CHI3L2 CIMAP1B CLEC10A CLEC12A CLEC17A CLEC4E CLEC4F CLEC5A CMTM2 COLEC12 CORO1A COTL1 COXFA4L3 CPVL CR1 CRCT1 CRIP1 CRLF2 CRNN CRTAM CRYBG1 CSF2RA CSF2RB CSF3R CST7 CTSH CTSS CXCL2 CXCL3 CXCL8 CXCR4 CXorf65 CYBA CYBB CYP2S1 CYSLTR1 CYTH4 CYTIP DAPP1 DEF6 DEFA3 DENND3 DHRS3 DKK1 DLGAP3 DOCK11 DOCK2 DOK2 DPEP2 DUSP2 DUSP4 EBI3 EGLN3 EGR2 EMP1 ENG ENHO ENTPD1 EPB41L3 EPHB1 ERMN ETS2 EVI2A EVI2B FAM237B FAM241A FCAR FCER1A FCER1G FCGR2A FCGR2B FCGR3A FCN1 FERMT3 FFAR3 FGD2 FGL2 FGR FLT3 FLVCR2 FMNL1 FOLR2 FOXG1 FPR1 FPR2 FPR3 FSTL4 FXYD5 FYB1 GADD45B GAPT GBP5 GCNT2 GGTA1 GIMAP6 GIMAP8 GLIPR1 GLIPR2 GLT1D1 GMFG GNA15 GNGT2 GP9 GPBAR1 GPR132 GPR141 GPR183 GPR65 GPR84 GPSM3 HAVCR2 HBEGF HBM HCAR2 HCAR3 HCK HCST HIVEP3 HK3 HLA-DMA HLA-DMB HLA-DOB HLA-DPB1 HLA-DQA1 HLA-DQA2 HLA-DRA HLX HOXB2 HSPB3 ICAM1 ICOSLG IER3 IFI30 IL10 IL10RA IL18 IL18BP IL18R1 IL18RAP IL1B IL1R1 IL1R2 IL1RN IL36R IL4I1 IL6 IL6R INPP4B INPP5D IPCEF1 IRAG2 ITGAM ITGAX ITGB2 JAML KCNH2 KCNJ15 KCNN4 KLHDC7B KRT13 KRT6A KYNU L1CAM LAIR1 LAPTM5 LAT2 LCE3D LCN2 LCP1 LCP2 LDLRAD4 LFNG LGALS3 LILRA2 LILRA5 LILRA6 LILRB1 LILRB2 LILRB3 LILRB4 LILRB5 LINGO3 LIPN LITAF LMO2 LOC102723996 LPAR1 LPAR5 LPCAT2 LRRC25 LSP1 LST1 LTA LTB4R LY75 LY86 LY96 LYVE1 LYZ MAFB MAGEB3 MARCO MATK MBP MCEMP1 MEPE MFNG MGAM MILR1 MLC1 MLKL MLPH MMP9 MNDA MPEG1 MPO MRC1 MS4A14 MS4A15 MS4A4A MS4A4E MS4A6A MS4A7 MSR1 MTSS1 MX2 MYB MYCL MYO1F NAIP NCF1 NCF2 NCF4 NCKAP1L NFAM1 NFATC2 NFKBIZ NINJ2 NLRC4 NLRP12 NLRP3 NNMT NOTCH1 NPL NRARP NRGN NRROS NTRK1 OOSP4B ORM1 OSM OTULINL P2RY14 P2RY6 PADI2 PARVG PDE2A PEAR1 PECAM1 PGF PHLDA2 PI3 PIK3AP1 PIK3CG PIK3R5 PIK3R6 PILRA PKIB PLAC8 PLAU PLAUR PLCB2 PLD4 PLEK PLEKHN1 PNMT POU2F2 PPBP PPFIBP2 PPP1R18 PRAM1 PRDM1 PRDM8 PRKCB PROK2 PSMA8 PTAFR PTGDR2 PTGER4 PTGFR PTGIR PTGS1 PTPN22 PTPRC PTPRO RAB7B RAMP1 RASGRP4 RASSF2 RCSD1 RETN RGCC RGS1 RGS16 RHCG RIN3 RIPK3 RNASE2 RNASE3 RNASE6 RNF125 RNF175 ROPN1L RORC RTN1 RTN4RL1 RUBCNL S100A12 S100A4 S100A8 S100A9 S100Z S1PR1 SAMD14 SAMSN1 SASH3 SCARF1 SECTM1 SEMA4A SERPINA1 SERPINB2 SEZ6L SH3TC1 SIDT1 SIGLEC10 SIGLEC7 SIGLEC9 SIRPB1 SIRPB2 SLA SLAMF8 SLAMF9 SLC11A1 SLC16A6 SLC17A3 SLC35F3 SLC37A2 SLC38A8 SLC6A12 SLC9A9 SLCO2B1 SMIM33 SMIM35 SNX20 SOCS3 SP140 SPI1 SPIB SPINK7 SPN SPNS3 SPRR3 SQOR SRGN ST14 ST18 ST8SIA4 STEAP4 SYK SYNE3 SYTL3 TAMALIN TASL TBXAS1 TGFBI TGFBR2 THBD TIPE2 TKTL1 TLR1 TLR2 TLR7 TLR8 TMEM154 TMEM171 TMEM273 TMEM52B TMIE TNF TNFRSF11A TNFRSF18 TNFRSF1B TNFRSF4 TNFRSF8 TNFSF10 TNFSF11 TNFSF13B TNFSF14 TNFSF8 TNIP3 TOR4A TREM1 TREM2 TREML1 TRIM54 TSKS TXLNB TYMP TYROBP UBALD2 UBASH3B UPK3A VAMP8 VAV1 VDR VENTX VMO1 VNN1 VNN2 VSIG4 VSIR WAS WDFY4 WIPF1 WNT1 WNT7A ZC3H12D ZNF467

Column: 12958_2019_489_MOESM4_ESM.xlsx-GnsvsCtrl_DEG_up-Unnamed_6
Caption: in each group are presented in Additional file 3: Table S2 and Additional file **4**  Table S3. Details of genes up-regulated in the Gns group compared with the Control group. (XLSX 86 kb)
Genes (542): ABCC9 ABI3 ACP5 ACVRL1 ADA ADAM28 ADAMDEC1 ADAMTS1 ADAP2 ADCY4 ADCY7 ADGRD1 ADGRE1 ADGRE3 ADGRG6 ADORA3 ADRB2 ADTRP AHNAK AIF1 ALOX5AP ANKRD44 ANXA1 AOAH APBB1IP APOBR AQP9 ARC ARHGAP25 ARHGAP27 ARHGAP30 ARHGAP9 ARHGDIB ARL11 ARL4C ARRB2 ASB2 ASCL2 ASGR2 ATF3 ATP10A B3GNT8 BATF BATF3 BCL11B BCL2A1 BHLHE41 BLNK BTK C19orf38 C1orf162 C1orf87 C3AR1 C5AR1 CABP4 CACNA1H CAMP CAPG CARD9 CASP1 CASP5 CATSPER1 CBFA2T3 CCDC88B CCL2 CCL20 CCL22 CCL28 CCL3 CCL3L1 CCL4 CCL4L2 CCL7 CCL8 CCN1 CCN2 CCR1 CCR2 CCR5 CCR6 CCRL2 CD14 CD163 CD180 CD1A CD1B CD1C CD1D CD1E CD200R1 CD207 CD24 CD244 CD300A CD300C CD300E CD300LB CD300LF CD33 CD37 CD4 CD40 CD44 CD48 CD52 CD53 CD72 CD84 CD86 CD93 CDA CDH13 CEACAM4 CEBPA CELF2 CERKL CFD CFP CHI3L2 CIMAP1B CLEC10A CLEC12A CLEC17A CLEC4E CLEC4F CLEC5A CMTM2 COLEC12 CORO1A COTL1 COXFA4L3 CPVL CR1 CRCT1 CRIP1 CRLF2 CRNN CRTAM CRYBG1 CSF2RA CSF2RB CSF3R CST7 CTSH CTSS CXCL2 CXCL3 CXCL8 CXCR4 CXorf65 CYBA CYBB CYP2S1 CYSLTR1 CYTH4 CYTIP DAPP1 DEF6 DEFA3 DENND3 DHRS3 DKK1 DLGAP3 DOCK11 DOCK2 DOK2 DPEP2 DUSP2 DUSP4 EBI3 EGLN3 EGR2 EMP1 ENG ENHO ENTPD1 EPB41L3 EPHB1 ERMN ETS2 EVI2A EVI2B FAM237B FAM241A FCAR FCER1A FCER1G FCGR2A FCGR2B FCGR3A FCN1 FERMT3 FFAR3 FGD2 FGL2 FGR FLT3 FLVCR2 FMNL1 FOLR2 FOXG1 FPR1 FPR2 FPR3 FSTL4 FXYD5 FYB1 GADD45B GAPT GBP5 GCNT2 GIMAP6 GIMAP8 GLIPR1 GLIPR2 GLT1D1 GMFG GNA15 GNGT2 GP9 GPBAR1 GPR132 GPR141 GPR183 GPR65 GPR84 GPSM3 HAVCR2 HBEGF HBM HCAR2 HCAR3 HCK HCST HIVEP3 HK3 HLA-DMA HLA-DMB HLA-DOB HLA-DPB1 HLA-DQA1 HLA-DQA2 HLA-DRA HLX HOXB2 HSPB3 ICAM1 ICOSLG IER3 IFI30 IL10 IL10RA IL18 IL18BP IL18R1 IL18RAP IL1B IL1R1 IL1R2 IL1RN IL36R IL4I1 IL6 IL6R INPP4B INPP5D IPCEF1 IRAG2 ITGAM ITGAX ITGB2 JAML KCNH2 KCNJ15 KCNN4 KLHDC7B KRT13 KRT6A KYNU L1CAM LAIR1 LAPTM5 LAT2 LCE3D LCN2 LCP1 LCP2 LDLRAD4 LFNG LGALS3 LILRA2 LILRA5 LILRA6 LILRB1 LILRB2 LILRB3 LILRB4 LILRB5 LINGO3 LIPN LITAF LMO2 LPAR1 LPAR5 LPCAT2 LRRC25 LSP1 LST1 LTA LTB4R LY75 LY86 LY96 LYVE1 LYZ MAFB MAGEB3 MARCO MATK MBP MCEMP1 MEPE MFNG MGAM MILR1 MLC1 MLKL MLPH MMP9 MNDA MPEG1 MPO MRC1 MS4A14 MS4A15 MS4A4A MS4A4E MS4A6A MS4A7 MSR1 MTSS1 MX2 MYB MYCL MYO1F NAIP NCF1 NCF2 NCF4 NCKAP1L NFAM1 NFATC2 NFKBIZ NINJ2 NLRC4 NLRP12 NLRP3 NNMT NOTCH1 NPL NRARP NRGN NRROS NTRK1 ORM1 OSM OTULINL P2RY14 P2RY6 PADI2 PARVG PDE2A PEAR1 PECAM1 PGF PHLDA2 PI3 PIK3AP1 PIK3CG PIK3R5 PIK3R6 PILRA PKIB PLAC8 PLAU PLAUR PLCB2 PLD4 PLEK PLEKHN1 PNMT POU2F2 PPBP PPFIBP2 PPP1R18 PRAM1 PRDM1 PRDM8 PRKCB PROK2 PSMA8 PTAFR PTGDR2 PTGER4 PTGFR PTGIR PTGS1 PTPN22 PTPRC PTPRO RAB7B RAMP1 RASGRP4 RASSF2 RCSD1 RETN RGCC RGS1 RGS16 RHCG RIN3 RIPK3 RNASE2 RNASE3 RNASE6 RNF125 RNF175 ROPN1L RORC RTN1 RTN4RL1 RUBCNL S100A12 S100A4 S100A8 S100A9 S100Z S1PR1 SAMD14 SAMSN1 SASH3 SCARF1 SECTM1 SEMA4A SERPINA1 SERPINB2 SEZ6L SH3TC1 SIDT1 SIGLEC10 SIGLEC7 SIGLEC9 SIRPB1 SIRPB2 SLA SLAMF8 SLAMF9 SLC11A1 SLC16A6 SLC17A3 SLC35F3 SLC37A2 SLC38A8 SLC6A12 SLC9A9 SLCO2B1 SMIM35 SNX20 SOCS3 SP140 SPI1 SPIB SPINK7 SPN SPNS3 SPRR3 SQOR SRGN ST14 ST18 ST8SIA4 STEAP4 SYK SYNE3 SYTL3 TAMALIN TASL TBXAS1 TGFBI TGFBR2 THBD TIPE2 TKTL1 TLR1 TLR2 TLR7 TLR8 TMEM154 TMEM171 TMEM273 TMEM52B TMIE TNF TNFRSF11A TNFRSF18 TNFRSF1B TNFRSF4 TNFRSF8 TNFSF10 TNFSF11 TNFSF13B TNFSF14 TNFSF8 TNIP3 TOR4A TREM1 TREM2 TREML1 TRIM54 TSKS TXLNB TYMP TYROBP UBALD2 UBASH3B UPK3A VAMP8 VAV1 VDR VENTX VMO1 VNN1 VNN2 VSIG4 VSIR WAS WDFY4 WIPF1 WNT1 WNT7A ZC3H12D ZNF467

Column: 12958_2019_489_MOESM3_ESM.xlsx-supplemental_tableII-Table_S2_Details_of_genes_down-regulated_in_the_Gns_group_compared_with_the_Control_group; 12958_2019_489_MOESM3_ESM.xlsx-supplemental_tableII-Unnamed_6
Caption: genes that were up-regulated and down-regulated in each group are presented in Additional file **3**  Table S2. Details of genes down-regulated in the Gns group compared with the Control group. (XLSX 36 kb)
Genes (207): ACKR4 AKR1B10 ANKRD18B ANLN AOC3 APOBEC3B APOC3 ARHGEF15 ASF1B ASPG AURKA AURKB BIRC5 BUB1B C2CD4C CACNB4 CCM2L CCNA2 CCNB1 CCNB2 CDC20 CDC25A CDC25C CDC45 CDC6 CDCA2 CDCA3 CDCA5 CDCA8 CDH24 CDH6 CDK1 CELA3B CENPA CENPF CENPI CEP55 CFTR CKAP2L CLCNKA CLEC2L COL11A1 CRIP3 CSPG5 CTSV CYP17A1 CYP19A1 CYP21A2 CYP26B1 DACH2 DDIT4L DEPDC1 DEPDC1B DGKB DLGAP5 DTL E2F8 EDARADD EDNRA EFNB1 ENC1 EPHA3 ESPL1 ESR1 EXO1 EYA2 FAM107A FAM222A FBXO40 FN3K FOXL2 FOXL2NB FOXM1 FOXO4 FSHR GALNT18 GCLC GINS1 GPM6A GPRASP1 GRID2 GSTA1 GSTA2 GTSE1 GUCY1A2 H1-5 HASPIN HJURP HMGCR HMGCS2 HMMR HSD11B2 HSPB6 HSPG2 IGF2 IHH IL11RA INHBA IQGAP3 KCNIP4 KCTD19 KIF11 KIF14 KIF18A KIF18B KIF20A KIF24 KIF2C KIF4A KIFC1 KLHL1 KNL1 LHCGR LINGO1 LPL LRATD1 LRP4 LRP8 LRRC14B MCM10 MELK MKI67 MUC4 MYBL2 MYBPC3 MYCN MYLK3 MYRF MYRIP NAV1 NAV2 NBPF1 NCAN NCAPG NCAPH NCBP2L NEK2 NRK NUTM1 NXNL2 OR51E1 ORC6 PAK3 PBK PKMYT1 PKNOX2 PLK1 POLQ PRC1 PRRT1 PRSS12 PTGER3 RAB17 RAD54L RBP3 RGL3 RIMKLA RIMS4 ROBO2 RRM2 S1PR3 SACK1D SCARA3 SCUBE1 SERTM1 SHANK1 SHISA6 SKA1 SKA3 SLC18A2 SLC2A7 SLC30A10 SMLR1 SPAG5 SPC25 SPRR2B SPRR2F ST8SIA5 STIL STYK1 SYCP1 SYT4 SYT6 SYT7 TAFA3 TAFA5 TEAD1 TEKT5 TICRR TIMP3 TLN2 TNNI3 TOP2A TRIP13 TROAP TTK TUB TUBB4A TVP23A UBE2C UHRF1 WDR62 XKR9 ZIM2 ZNF536 ZNF732 ZNF774
